Paper: PMC9808661
Source: Rummagene, which extracts columns of genes from supplementary tables. Genes are given as human symbols even where the study used another organism, and not in the table's order.

Column: kbr-0047-0616.nxml--Gene_name
Caption: NanoDrop ND-2000 spectrophotometer (Thermo Fisher Scientific). cDNA was synthesized using PrimeScript RT Reagent Kit (RR0**3**)  Primer sequences for real-time polymerase chain reaction (PCR)β-ActinIL-6MCP-1TNF-αICAM-1VCAM-1NGALKIM-1
Genes (5): ICAM1, IL6, CCL2, LCN2, HAVCR1
